Paper: PMC7511365
Gene lists read by software from the paper's tables and supplementary files (Rummagene). Names were converted to human gene symbols, whatever the organism studied; row order is not kept.

Column: 41467_2020_Article_18534.nxml--Closest_Gene
Caption: analysis (GWSA) on maternal and paternal AAO of LOAD separately (“Methods”). Six independent (pairwise R**2**)  Genome-wide significant SNPs associated with age at onset (AAO) of late-onset Alzheimer’s diseaseCR1LOC105373605HLA-DRB1.PILRACLUPICALMSORL1MS4ASLC24A4ADAM10SCIMPAPOEABCA7, CNN2B4GALT3
Genes (11): SLC24A4 B4GALT3 PILRA SORL1 APOE CR1 SCIMP ADAM10 HLA-DRB1 CLU PICALM

Column: 41467_2020_18534_MOESM1_ESM.docx-1-Closest_Gene_1
Caption: To date, eight studies8–**1**  Supplementary Information
Genes (17): CASS4 APOE PTK2B SCIMP ZCWPW1 FERMT2 CR1 BIN1 ADAM10 INPP5D CLU MS4A6A CNN2 SORL1 EPHA1 SLC24A4 PSMC3
